Source: Rummagene, which extracts columns of genes from supplementary tables. Genes are given as human symbols even where the study used another organism, and not in the table's order.

Genes (231): ABCF1, ACLY, ACP1, ADRM1, ADSL, AMD1, ANAPC16, ANXA5, AP2S1, APC, APOC1, APRT, ATG5, BCAT1, BCL2L12, BOLA3, BPTF, C11orf58, C19orf53, C1orf52, C1orf54, CALU, CAMTA1, CASP3, CCDC25, CCDC90B, CCNB1IP1, CD164, CD200, CDCA3, CDK1, CDK4, CDKN3, CHEK1, CIAO2A, CKAP2, CMC1, CMSS1, CNIH4, CNMD, COA4, COX20, COX5A, CSDE1, CUTC, DDX6, DERL2, DGUOK, DMAC2, DNAJC19, DNMT3B, DPH5, DTYMK, ECH1, EEF1D, EIF1AY, EIF3I, EIF3M, EIF4E2, EIF4G2, ELAVL2, ELAVL4, EMG1, ERGIC2, ERGIC3, ERI3, ERP29, ESRP1, EXOSC8, FBXO22, FERMT2, G2E3, G3BP2, GFPT2, GNAS, GPATCH4, GSTT1, HAUS2, HDDC2, HMGA1, HMGN3, HMGN5, HMGXB4, HMMR, HNRNPA2B1, HNRNPH3, HNRNPK, HYCC1, ID1, IDI1, IGF2BP1, IMMP1L, IVNS1ABP, JARID2, JMJD1C, KIF20B, KLHL7, KTN1, KYAT3, L1TD1, LAMTOR2, LARP4, LIN28A, LTAP1, LYPLA1, MAD2L1, MAGOH, MAP2, MAPK1IP1L, MCFD2, MDH2, MELK, MEST, METAP2, MFAP2, MLX, MRPL13, MRPL22, MRPL33, MRPL48, MRPL52, MRPL55, MRPS18A, MRPS18B, MRPS18C, MRPS28, MTHFD2, NAE1, NAP1L1, NCAPG2, NIFK, NOP56, NOP58, NQO1, NQO2, NSRP1, NTMT1, NUDT5, NUP54, NUSAP1, NVL, OCIAD1, ORC3, OTX2, PAICS, PCLAF, PDCD10, PFDN5, PMPCB, POLR2J, PON2, POP5, PPA2, PPIB, PPIL3, PPP1CA, PRKACB, PRPF40A, PSAT1, PSMA1, PSMC5, PSMD13, PSMD4, PSME2, PTBP1, RABEPK, RABGAP1L, RAD1, RAD51AP1, RBFOX1, RBM47, RNF181, RNF7, RO60, RPL17, RPL7L1, RPP14, RPS2, RPS24, SCD, SCFD1, SCN3A, SDAD1, SEC11A, SENP7, SIKE1, SLC38A2, SLC50A1, SMC2, SNRPA, SNRPA1, SNX5, SRA1, SRRM4, STAMBP, STOML2, SYNCRIP, TARBP2, TATDN1, TBCE, TCEAL8, TCEAL9, TERF1, TFAM, TMA16, TMEM126B, TMEM14C, TMEM167A, TMEM97, TPM2, TPM3, TRA2B, TXNDC17, TYW3, U2SURP, UBA3, UBE2K, UPF3A, VDAC3, VRK1, VTA1, WDR12, XRN2, YIF1A, YTHDF2, ZC3H14, ZFAND6, ZMYND8, ZNF207, ZNF326, ZNHIT3
Column: ADVS-12-2414493-s001.xlsx-Table_S7-Table_S7_MRAS_results_on_comparing_iPSC_n_65_and_MN_n_73_cells_including_MRAS_scores_and_the_targets_of_RBFOX1_related_with_Figure_5i_o_q_and_r

Paper: PMC12140307
